Paper: PMC8658230
Gene lists read by software from the paper's tables and supplementary files (Rummagene). Names were converted to human gene symbols, whatever the organism studied; row order is not kept.

Column: jcm-10-05660.nxml--JAK1
Caption: effect. The JAKs included in the transduction signal of chosen cytokines are depicted in **Table 1**  Cytokines and growth factors targeted by specific JAKsIL-2IL-4IL-7IL-9IL-15IL-21
Genes (8): IL10, IL11, IL15, IL2, IL4, IL6, IL7, IL9

Column: jcm-10-05660.nxml--JAK3
Caption: effect. The JAKs included in the transduction signal of chosen cytokines are depicted in **Table 1**  Cytokines and growth factors targeted by specific JAKsIL-2IL-4IL-7IL-9IL-15IL-21
Genes (5): IL15, IL2, IL4, IL7, IL9
